Paper: PMC13781590
Gene lists read by software from the paper's tables and supplementary files (Rummagene). Names were converted to human gene symbols, whatever the organism studied; row order is not kept.

Column: mmc5.xlsx-Table_S4_DiagDNMs-gene
Genes (126): CHD2, TLK2, TRIO, ALG13, GABRB2, NOTCH2, PTPN11, CUX1, FOXP1, CTNNB1, SCN2A, STXBP1, SOX5, CNKSR2, SUFU, EZH2, GNB1, SCN1A, IQSEC2, SOX11, KCNK9, COL1A1, TRPV4, MYH7, PIK3CA, BRAF, ADCY5, KCNC3, CHRNB2, KMT2D, TUBA1A, GABRB3, PHF6, GRIN2A, SPAST, TUBB2A, FOXG1, PTEN, DDX3X, LRP6, KCNB1, CLTC, GATAD2B, ANKRD17, SATB2, SYNGAP1, ARID1A, SCN8A, SMAD6, TRIP12, KCND3, AIFM1, ZMYND11, TSC1, ZBTB20, ASXL1, CREBBP, WDFY3, SMARCA2, NBEA, CHD8, PACS1, SON, SETD2, BICD2, KAT6A, FGFR2, SLC2A1, NIPBL, TRRAP, H1-4, FLNA, NSD2, SPEN, KCNC2, CHD3, MECP2, GRIN2B, SF3B4, KMT2A, SPTAN1, KCNT1, CASK, SMC3, ROBO1, ACTL6B, TAOK1, ARID2, SNAP25, ASXL3, NF1, TRAF7, DNMT3A, NPRL3, ANKRD11, EP300, PIK3R2, CRYBB2, FRYL, ITPR1, PRICKLE1, ARID1B, CTCF, NEXMIF, MTOR, PPP2R1A, PUM1, HECW2, LMNA, PHIP, NSD1, WAC, CHD7, PDHA1, DYNC1H1, RIT1, CACNA1E, PRKD1, SHANK3, KCNQ2, CDKL5, GRIN1, NFIX, MED13L, RYR1, RAD21

Column: mmc6.xlsx-Table_S5_ClinicalReview-gene
Genes (68): CENPE, DACT1, BBS7, JMJD1C, PRPF8, EFL1, DSP, CUX1, TRIP12, ITPR1, EGF, PITX1, MIB1, PDGFRB, RP1L1, DRC2, ASPNAT, BRCA2, SPEF2, MYO9A, C9, WDR11, CENPT, NBAS, TRRAP, KANK2, MATN3, KATNIP, C6, DHCR24, RIMS1, SETD1A, TNFSF11, NCAPG2, PC, FMN2, KLHL7, NUP205, FRMD7, KMT2B, ACSF3, COL1A1, SPEG, PHLDB1, CACNA1I, NDUFA9, PRG4, ZMYM3, AFF2, NPC1, LCT, HPS3, HERC1, CST6, ROBO1, ITGB4, RIGI, CACNA1C, ARID2, SIK3, KCNJ13, CRYBB2, DOCK6, TULP1, CARS2, CAD, DCHS1, ARSA

Column: mmc9.xlsx-Table_S8_SpermVars-gene
Genes (278): BMPR2, CTCF, CHRNB2, SETD2, SPEN, HSD3B2, SCN8A, ALG13, PURA, RHOBTB2, NEXMIF, WDFY3, GNB1, BAP1, SON, SOX9, SDCCAG8, KMT2C, KCNC3, FOXG1, MAMLD1, ARID1B, FANCM, DHX38, SOX11, IQSEC2, CASP8, TRIP12, GNAO1, H1-4, DDX3X, CTNNB1, ANKRD11, CFAP69, CYP17A1, ATP1A3, CREBBP, NF1, HECW2, SOX10, LHCGR, DNAH17, FOXP4, KAT6B, KCNH1, CFTR, AURKC, WDR87, TSC1, ZBTB18, RASA2, BRAF, FLNA, GABRA1, KAT6A, MED13L, PUF60, MYRF, ZBTB20, CNKSR2, MIB1, H3C1, ZC4H2, PACS2, GPRIN1, PLCZ1, DHX9, AIFM1, CTBP1, TRPM3, IL17RD, MYH7, ADNP, SOX5, GNRHR, RYR1, KCNQ3, ZEB2, LMNA, TRAF7, NBEA, CSNK2B, KCNA6, LENG1, PRDM9, SCAF4, EEF1A2, MSH6, SSX1, TUBB2A, TEX11, HRAS, ANKRD17, NFIX, DNHD1, AKT3, H1-1, FOXP1, KDM5B, NAA10, SNAP25, DYRK1A, NOTCH2, SMC1A, PRRC2A, PPP1CB, CHD7, PACS1, EZH2, FBXO11, CCAR2, LZTR1, CFAP251, CRYBB2, CHD2, EP300, SF3B4, GABRB3, KIF1A, PUM1, ZMYND11, NSD1, PROKR2, GRIN2A, SATB2, HRNR, CFAP43, ATP6V0A1, DNM1, MAP2K1, KMT2E, KMT2A, TRERF1, PTEN, CHD3, TSC2, PHIP, GRIN1, ZFHX3, APOB, PIK3CA, HNRNPK, FGFR2, SPTAN1, CAMK2B, CDK13, YTHDC1, WAC, SYNGAP1, RIT1, GATA4, HSD17B3, ADGRG2, TSPYL2, HNRNPU, KCNB1, TCF12, KANSL1, NEK6, PCGF2, LRRC26, TRRAP, DNAH1, PMFBP1, EFTUD2, MEF2C, RBM12, CUL3, CACNA1A, CSNK2A2, TBL1XR1, ARID2, CSNK2A1, AKT1, GABRB2, STAG2, FGFR3, DNMT3A, SOS1, GNAS, KCNK9, NSD2, PDHA1, EHMT1, FAM222B, PRKD1, FGFR1, PTPN11, ASXL1, FAT1, KCND3, PHF6, KMT5B, CBFB, CASK, RPL6, PLXNA1, ITPR1, ADCY5, KDM5C, AR, SETD5, SEMA3A, AHDC1, EBF3, CDKL5, TEX15, SCN1A, TRIO, SEMG1, IRF2BPL, DEAF1, SMAD4, NOTCH1, UBE2H, KCNC2, HDAC8, BCOR, DYNC1H1, SMAD6, SPAST, CFAP44, KCNQ2, MYCN, TRADD, GRIN2B, SPEF2, RNASE3, MAGEL2, CFAP65, ARX, NAA15, STXBP1, MECP2, SCN2A, FUBP1, CYP11A1, SLC2A1, SHOC2, DNAAF4, BCL11A, CCDC40, SYCP3, WDR97, NPRL3, SMARCA4, ROBO1, RAD21, SHANK3, SNAPC5, KRAS, CBL, PPP2R1A, CD36, TMEM265, TET2, POGZ, KMT2D, ASXL3, BCL9, LY6G5B, KCNT1, SLC6A1, MTOR, PALB2, ARID1A, PIK3R2, TP53, ERBB2, MEI1, TCF7L2, NR2F1, PPM1D, PPP2R5D, GATAD2B, WDR45, CNOT3, SMARCA2

Column: mmc10.xlsx-Table_S9_dNdSgeneLevel-gene_name
Genes (216): GRIN2B, KCNC3, EZH2, FLNA, TSC2, KRAS, PRDM9, KAT6A, SCAF4, ANKRD17, BMPR2, ARID1B, TBL1XR1, ZBTB20, BRAF, KIF1A, FGFR3, CHD2, CREBBP, EFTUD2, ITPR1, KAT6B, GNAO1, PUM1, NBEA, PTEN, ZBTB18, DNM1, KCNT1, TRIO, DEAF1, MIB1, AKT3, DHX9, RBM12, PHF6, GABRB3, FBXO11, GNAS, CASP8, ALG13, NR2F1, TRADD, SMAD4, TCF7L2, KCNQ3, SON, EEF1A2, GABRA1, CTNNB1, ZC4H2, WAC, SETD2, PRKD1, PPP1CB, SCN2A, PTPN11, RAD21, KANSL1, SATB2, TET2, CACNA1A, DYNC1H1, CCAR2, KCNB1, CSNK2B, GRIN2A, HDAC8, CDKL5, ADCY5, CAMK2B, HNRNPU, TSC1, ROBO1, KMT5B, RYR1, ASXL1, ADNP, CHRNB2, SPTAN1, GATAD2B, PACS2, TRIP12, ARID2, CTBP1, MAGEL2, CSNK2A2, PUF60, PALB2, KMT2D, AIFM1, ATP1A3, FAM222B, PACS1, SMAD6, TRPM3, MAP2K1, ATP6V0A1, H1-4, KCNH1, SMARCA2, DDX3X, POGZ, IQSEC2, KCND3, MYCN, KMT2C, CNOT3, PPP2R5D, CRYBB2, WDR45, MYH7, CBL, SPAST, NSD1, NSD2, LRRC26, RHOBTB2, SMARCA4, SCN8A, FOXP1, ZEB2, SHANK3, RNASE3, APOB, TRAF7, NPRL3, UBE2H, DYRK1A, GNB1, NAA15, ZFHX3, FOXG1, SOX11, TCF12, CDK13, SYNGAP1, NFIX, CASK, SSX1, STXBP1, SF3B4, TRERF1, MTOR, RASA2, ASXL3, PURA, CHD3, WDFY3, AHDC1, SLC2A1, SOX5, MED13L, PCGF2, HECW2, ARID1A, ZMYND11, CNKSR2, MEF2C, ARX, SHOC2, LZTR1, PDHA1, FOXP4, ANKRD11, NAA10, BCL9, HNRNPK, HRNR, KCNC2, EBF3, KMT2E, TSPYL2, TUBB2A, RIT1, AKT1, PIK3R2, SCN1A, KCNQ2, SMC1A, HRAS, BCL11A, SPEN, EIF2S3B, GABRB2, SNAP25, PIK3CA, DNMT3A, YTHDC1, NEXMIF, CBFB, SOS1, SETD5, EP300, PPM1D, NOTCH2, IRF2BPL, CTCF, GPRIN1, PHIP, CHD7, H1-1, PRRC2A, LMNA, CUL3, KCNK9, NF1, NEK6, KCNA6, KMT2A, SLC6A1, KDM5B, FGFR2, PPP2R1A, EHMT1, TRRAP

Column: mmc11.xlsx-Table_S10_dNdShotspot-gene
Genes (17): SOS1, PTPN11, FAM222B, SHOC2, PACS1, TCF12, RBM12, RIT1, KDM5B, RASA2, CUL3, SSX1, FGFR3, PPM1D, MIB1, DHX9, FGFR2
